Gene lists read by software from the paper's tables and supplementary files (Rummagene). Names were converted to human gene symbols, whatever the organism studied; row order is not kept.

Genes (358): ABL1, ACLY, ACSL1, ACSS2, ACTB, ACVRL1, ADAR, AKT1, AKT1S1, AKT2, AMBRA1, ANXA1, ANXA7, AR, ARAF, ARHGAP45, ARID1A, ASNS, ATG3, ATG4B, ATG5, ATG7, ATM, ATP5F1A, ATR, ATRX, AURKA, AURKB, AXL, BABAM1, BAD, BAK1, BAP1, BAX, BBC3, BCL2, BCL2A1, BCL2L1, BCL2L11, BECN1, BID, BIRC3, BRAF, BRCA1, BRD4, CA9, CANX, CASP3, CASP7, CASP8, CAV1, CCNB1, CCND1, CCND3, CCNE1, CD274, CD276, CD38, CD4, CD44, CD68, CD86, CDC25C, CDC6, CDH1, CDH3, CDK1, CDKN1A, CDKN1B, CDKN2A, CDT1, CHEK1, CHEK2, CIITA, CLDN7, COG3, COL6A1, COPS5, COX4I1, CREB1, CSK, CTNNB1, DAPK1, DAPK2, DDB1, DDR1, DIABLO, DLAT, DNM1L, DNMT1, DPP4, DUSP4, DUSP6, DVL3, E2F1, EEF2, EEF2K, EGFR, EIF2AK3, EIF4E, EIF4EBP1, EIF4G1, ELK1, ENO1, ENO2, ENY2, EPHA2, EPPK1, ERBB2, ERBB3, ERCC1, ERCC4, ERCC5, ERRFI1, ESR1, ESRRA, ETS1, FASN, FGF2, FN1, FOXM1, FOXO3, FRS2, G6PD, GAB2, GAPDH, GATA3, GATA6, GCLC, GCLM, GJA1, GLI1, GLI3, GLS, GLUD1, GRB7, GSK3B, GYS1, GZMB, H2AX, H2BC3, H3C1, HES1, HIF1A, HK1, HK2, HLA-DRA, HSBP1, HSPA1A, HSPA5, HSPA9, HSPD1, HUWE1, IDO1, IGF1R, IGFBP2, IL6, INPP4B, INSR, IRF1, IRS1, IRS2, ITGA2, ITGB1, JAG1, JAK2, JUN, KAT2A, KDR, KIT, L1CAM, LAD1, LCK, LDHA, LIG4, LRP6, LYN, MAP2K1, MAP2K2, MAPK14, MAPK7, MAPK8, MAPK9, MAPT, MCL1, MDM2, MET, MFN1, MFN2, MIF, MITF, MKNK1, MLANA, MLH1, MLKL, MMP14, MMP2, MR1, MRAP, MSH2, MSH6, MSI2, MT-CO1, MTOR, MTSS1, MUC1, MYC, MYH11, MYH9, NAPSA, NDRG1, NDUFB4, NF2, NFE2L2, NKX2-1, NOTCH1, NOTCH3, NQO1, NR2F2, NRAS, NRG1, PAICS, PAK1, PAK4, PARG, PARK7, PARP1, PAX8, PCNA, PDCD1, PDCD4, PDHA1, PDK1, PDPK1, PEA15, PGR, PHGDH, PHLPP1, PIK3CA, PIK3CB, PIK3R1, PKM, PKMYT1, PLCG2, PLK1, PMEL, PMS2, POLG, POU5F1, PPIF, PRC1, PREX1, PRKAA2, PRKAR1A, PRKCA, PRKCD, PTCH1, PTEN, PTGS2, PTK2, PTK2B, PTPN11, PTPN12, PTPRC, PXN, PYGB, PYGM, RAB25, RAD23A, RAD50, RAD51, RAF1, RB1, RBBP8, RBM15, RELA, RHEB, RICTOR, RIPK1, RIPK3, RPA2, RPS6, RPS6KA1, RPS6KB1, RPTOR, RRM1, RRM2, S100A4, SCD, SDHA, SDHB, SERPINE1, SETD2, SFRP1, SGK1, SGK3, SHC1, SLC16A3, SLC1A5, SLFN11, SMAD1, SMAD3, SMAD4, SNAI1, SOD1, SOD2, SOX2, SRC, SRSF1, STAT3, STAT5A, STING1, STMN1, SYK, TFAM, TFRC, TGM2, TIGAR, TNFRSF12A, TNFRSF4, TP53, TP53BP1, TRAP1, TRIM25, TRIM28, TRIP13, TSC1, TSC2, TUFM, TWIST1, TYRO3, UBAC1, UBQLN4, ULK1, UQCRC2, UVRAG, VASP, VAV1, VCL, VDAC1, VHL, VIM, VTCN1, WEE1, WIPI1, WIPI2, WWTR1, XBP1, XIAP, XPA, XRCC1, YAP1, YBX1, YWHAB, YWHAE, YWHAZ, ZAP70, ZEB1
Column: 41389_2020_192_MOESM4_ESM.xlsx-Min_analysis-Gene_Name; 41389_2020_192_MOESM3_ESM.xlsx-Min_analysis-Gene_Name
Caption: Our in vitro and in vivo data suggest that PRL-**3**  Supplemental Table 3 RPPA Overexpression

Genes (19): ACSS2, ANXA1, ATRX, AXL, CCNB1, CHEK2, EIF4EBP1, HES1, HIF1A, PLK1, PTK2B, RAD23A, RAD51, RICTOR, RPS6, RPS6KA1, SRC, TFRC, ULK1
Column: 41389_2020_192_MOESM4_ESM.xlsx-common_hits-Gene_Name; 41389_2020_192_MOESM3_ESM.xlsx-common_hits-Gene_Name
Caption: Our in vitro and in vivo data suggest that PRL-**3**  Supplemental Table 3 RPPA Overexpression

Genes (58): AKT1, AKT2, ATP5F1A, BABAM1, BAX, BCL2L1, BCL2L11, CCNE1, CDK1, CDKN1A, CHEK2, DDR1, DUSP6, EEF2, EPHA2, ESRRA, FASN, GJA1, GYS1, HES1, HIF1A, HK2, IGFBP2, IRS2, KAT2A, KDR, KIT, L1CAM, LDHA, MAPK9, MYC, MYH9, NF2, NOTCH1, PAICS, PDCD4, PLCG2, PTEN, PTK2, PTK2B, PTPN11, RAD23A, RAD51, RAF1, RIPK1, RPS6, RPS6KA1, RRM2, SLC16A3, SLC1A5, SRC, STAT3, STAT5A, TFRC, TRIM25, VAV1, VCL, VIM
Column: 41389_2020_192_MOESM4_ESM.xlsx-common_hits-Gene_Name_1; 41389_2020_192_MOESM3_ESM.xlsx-common_hits-Gene_Name_1
Caption: Our in vitro and in vivo data suggest that PRL-**3**  Supplemental Table 3 RPPA Overexpression

Paper: PMC6992623
